Paper: PMC6132970
Gene lists read by software from the paper's tables and supplementary files (Rummagene). Names were converted to human gene symbols, whatever the organism studied; row order is not kept.

Column: 11060_2018_2917_MOESM3_ESM.docx-0-Protein
Caption: Supplementary material 3 (DOCX 15 KB)
Genes (10): AR, CD274, EGFR, ERCC1, MGMT, PGP, PTEN, RRM1, TLE3, TUBB3
